Paper: PMC12427355
Gene lists read by software from the paper's tables and supplementary files (Rummagene). Names were converted to human gene symbols, whatever the organism studied; row order is not kept.

Column: HEM3-9-e70212-s002.xlsx-Table_S4-Marker
Genes (5): NCAM1, CD4, CD8A, PTPRC, CD19
